Paper: PMC9279158 (part 5 of 6)
Source: Rummagene, which extracts columns of genes from supplementary tables. Genes are given as human symbols even where the study used another organism, and not in the table's order.

Column: 41588_2022_1100_MOESM3_ESM.xlsx-Supplementary_Table_9-Flier_M1_TA
Genes (53): AIMP2 AURKB BYSL CAD CDT1 CRTAP CTPS1 DKC1 EXOSC4 FOXQ1 FUT4 GEMIN5 HEATR1 HILPDA HNRNPDL ID3 IL20RA IMP4 MRPS12 MRTO4 NLE1 NOC3L NOP16 NPRL3 NXT1 ODC1 OVOL2 PDCD11 PHLDA1 PIGW POLR1H POLR3C PPIL1 PRMT5 RABEPK RHEB RRP7A RRP9 SCD SF3A2 SINHCAF SLC19A1 SLC7A5 SRM SRPRB TFB2M TP53RK TREX2 UTP14A WDR3 XPOT YAP1 ZNF593

Column: 41588_2022_1100_MOESM3_ESM.xlsx-Supplementary_Table_9-Flier_M3_Crypts
Genes (15): APEX1 ASCL2 CRIPTO EXOSC9 GEMIN4 NOB1 PATZ1 RHOBTB3 SOX4 TBX3 UTP4 WDR12 WDR77 ZNF511 ZNRF3

Column: 41588_2022_1100_MOESM3_ESM.xlsx-Supplementary_Table_9-Sadanandam_Goblet_markers
Genes (62): AGR2 AKAP9 ANKRD36C BCAS1 CAPN8 CD9 CDH1 CDX2 CLCA1 CLDN4 DLL1 EHF FAM3D FBXO32 FCGBP FHL2 FOXA1 FOXA2 FRYL GCC2 GSN HLA-C HLA-E HNRNPH1 HSP90B1 ITLN1 KLF4 KLK1 KRT18 MGLL MLPH MMP9 MUC12 MUC2 MUC4 MYO15B NEDD4L PCK1 PPIB PTPRF RBPJ REG4 RNASE1 RPL31 RPL32 RPL35A RPL36A RPLP2 RPS18 RPS29 S100P SERPINA1 SPDEF SPINK1 SPINK4 ST6GALNAC1 STK11 SYTL2 TFF1 TFF3 WFDC2 ZG16

Column: 41588_2022_1100_MOESM3_ESM.xlsx-Supplementary_Table_9-Sadanandam_Enterocyte
Genes (33): AQP8 CDX1 CDX2 CEACAM1 CEACAM7 CLCA4 DST ELF3 EPS8L2 FABP1 FTH1 GADD45GIP1 GUCA2A HES1 HLA-B IFI27 IL32 MS4A12 MUC12 NOX1 PHGR1 PLAC8 PTK6 RB1 SELENOP SGK1 SLC26A3 TGFBR2 TMC5 TMIGD1 TRIM31 TSPAN1 VAV1

Column: 41588_2022_1100_MOESM3_ESM.xlsx-Supplementary_Table_9-Kosinski_et_al_Crypt_bottom_FULL
Genes (255): ADAMTS1 ADH1B ALDH1A1 ALDH1B1 ALG8 AMT ANAPC1 ANGPTL1 ANXA13 ARHGAP8 ARID5B ATIC ATOH8 ATP11A AURKB B4GALT2 BEX1 BEX2 BEX3 BRIX1 BST1 BYSL CACNA2D2 CAP2 CCNA2 CCNB1 CCNB2 CDC20 CDC25C CDC6 CDC7 CDCA3 CDCA5 CDCA7 CDIN1 CDK4 CDK6 CDKN3 CENPA CENPE CENPF CENPU CFHR1 CHEK1 CHMP1A CHRDL1 CLU CNN1 CNTNAP2 COG4 COL12A1 DDX20 DDX28 DEPDC1 DEPTOR DKC1 DLGAP5 DMD DPH5 EBPL EEF1A1 EEF1E1 EEF1G ELAPOR1 EPHB2 EPHB3 EPHB4 EXO1 EXOC4 EXOSC5 FARSB FBN1 FEN1 FHOD3 FLRT2 FMOD FN1 FOXM1 FOXN2 FRAS1 FYN GAB1 GCG GINS2 GMNN GPC4 GREM1 GREM2 GYG2 HPS3 HSD17B6 HUNK IARS1 IFRD2 IL17RB IMPDH2 IPO5 IQGAP3 ITGB3BP KAT6A KCNMB1 KCNN4 KIF14 KIF4A KIF5C LBR LDHB LEFTY1 LEFTY2 LRIG1 LSM8 MAD2L1 MAGEF1 MAL MCM3 MCM6 MECR MELK MKI67 MLPH MLXIPL MORC4 MRPL1 MRPL24 MRPL3 MRPS2 MTHFD1 MTR MUC5B MYBL2 MYC MYL9 MYO9A NAV3 NCAPG2 NEK2 NEXN NHP2 NHS NME1 NOA1 NOB1 NOP56 NR2C2 NREP NUF2 NUP35 NUSAP1 OGDH OGN OLFM4 OXCT1 PAFAH1B3 PAICS PBK PCDH7 PEMT PGAP1 PGM5 PKMYT1 PLCB4 PLK1 PM20D2 POLE2 POLR1C PRELP PRRX1 PTPN21 PTPRO PTTG1 PXYLP1 PYCR1 RACK1 RAD51 RAD54B RASGEF1C RCN1 RERG RFC3 RFC4 RGMA RPL10A RPL12 RPL21 RPL31 RPL35 RPL5 RPL7A RPS14 RPS19 RPS27 RPS3 RPS5 RPS6 RPS8 RPS9 RPSA RRM2 RUVBL1 SCML2 SERPINA3 SFRP1 SFXN4 SH3BP4 SIM2 SKA1 SLC12A2 SLC38A5 SLC39A8 SMARCA4 SMOC2 SMTN SORBS2 SPINK1 SPRY1 SSX2IP ST6GALNAC2 STK33 SULF1 SYNCRIP SYNPO2 SYTL2 TAGLN TARBP1 TCEAL4 TCF19 TENT4A TESMIN TFCP2 TIMP3 TK1 TLE2 TOP2A TP53 TP53I11 TPX2 TRAP1 TRDMT1 TRIP6 TTK TUFT1 TYMS UBA52 UBE2C UGT1A6 UTP4 VPS41 WDR91 WFDC2 ZFHX3 ZNF10 ZNF185 ZNF367 ZNF84 ZWINT

Column: 41588_2022_1100_MOESM3_ESM.xlsx-Supplementary_Table_9-Kosinski_et_al_Crypt_top_FULL
Genes (352): AAK1 ABCB1 ABCG1 ABCG2 ABHD5 ABRACL ACE2 ACHE ACOX1 ADGRF4 ADM AIFM2 AKR1B10 ALDOB ALDOC ALOX5 ALPI AMACR AMFR ANPEP APOBEC3B AQP7 AREG ARHGEF18 ARL4A ARSA ASS1 ATF3 ATOSB ATP1B3 ATP6V0D1 B2M BCAS1 BCL10 BDKRB2 BIRC3 BMP2 C1orf116 C2CD2L C4A CA12 CA4 CARD9 CCDC68 CCL23 CCNG2 CDA CDH1 CDH18 CDKN1A CEACAM1 CGN CHMP1B CIT CKB CLCN2 CLDN23 CLDN3 CLDN4 CLDN7 CLIC5 CLIP2 CNGA1 COBL COL17A1 CRACD CRYBG2 CTDSP2 CTSA CTSE CXADR CYP3A5 CYP3A7 DAPK2 DEDD2 DEFB1 DHRS9 DIO3 DOCK5 DPH1 DPP3 DSC2 DST DUSP5 DYRK2 EDN2 EDN3 EFNA1 EGLN3 ELF3 ELF4 EMP1 ENPP1 EPHA2 EPS8 EPSTI1 EZR F2RL1 F3 FBXO32 FGL1 FHL2 FMO5 FOSL2 FZD5 GAREM1 GBP3 GCNT3 GDA GDPD2 GGA2 GGTLC2 GIPC1 GK GNA11 GNG12 GPA33 GPRC5A GSDMB GTF2H5 GUCA2A GZMA H1-2 H2AC6 H2BC5 H3C10 H4C8 HDAC9 HIGD1A HK2 HMOX1 HNF4A HPGD HS6ST1 HSD17B2 IFNGR2 IFNLR1 IGSF3 IGSF9 IL10RB IL2RG IL32 IRF9 ISG15 ISG20 IVNS1ABP JPT1 JUNB JUND KATNA1 KCNK1 KLF6 KMO KRT19 KRT8 LAMA1 LAMB3 LAMC2 LARGE1 LHFPL2 LIPH LITAF LMO7 LOC102724197 LPIN2 LRP4 LRRC19 LTK MALL MAP1B MAP1LC3B MAP2K5 MAPK3 MAPK6 MELTF MEN1 MEP1A MGAT4A MGLL MICAL2 MKRN1 MME MMP14 MXI1 MYLK NAAA NDFIP2 NEDD9 NGF NHERF1 NHERF4 NKX3-2 NPY NT5C3A OAS1 OCLN OSGIN1 OSTM1 P2RY2 P4HA2 PABIR1 PADI2 PAPPA PAQR8 PARD6B PARP12 PAX8 PDE1A PDE9A PDGFA PDXP PEX26 PHC3 PI3 PKIB PLA2G7 PLAAT4 PLAC8 PLAUR PLCD1 PLEKHA7 PLEKHF2 PLOD2 PLXNA2 POLD4 PPIE PPM1A PRAP1 PRDX6 PRKCD PRSS12 PRSS23 PRSS3 PSG1 PSG11 PSG4 PTPN18 PTPRD PTPRH PTPRR RABEP1 RCAN1 RECQL5 REV1 RFK RGS13 RHOC RHOF RHOG RHPN2 RIGI RIOK3 RND3 RNF103 RNF152 ROPN1L RSAD2 SAC3D1 SAT1 SCNN1A SDCBP2 SEC23A SEMA6D SERINC2 SERPINA12 SFN SFTPB SGCD SGK1 SGK2 SGPP2 SHROOM1 SIRT6 SLC17A4 SLC1A1 SLC20A2 SLC22A5 SLC25A23 SLC25A25 SLC26A2 SLC2A1 SLC30A10 SLC36A1 SLC3A1 SLC40A1 SLC49A4 SLC6A19 SLC6A8 SLC9A1 SLC9A2 SMAD3 SMPD1 SMPDL3A SOX17 SP1 SPATS2L SPINT1 SPINT2 SPRED2 SRI SRPRB STBD1 STX3 SYTL5 TAX1BP3 TBC1D1 TBC1D32 TCF7L2 TCN2 TENT5A TESK2 TEX11 TFF1 THBS1 TICAM1 TINAG TJP3 TLR3 TMEM120A TMEM37 TMEM50B TMEM54 TMPRSS2 TNFAIP8 TNFRSF21 TNFSF10 TNKS2 TP53INP1 TP53INP2 TPK1 TPRN TRANK1 TRIM31 TRIM5 TRPV3 TSPAN3 TST UACA UGCG UGP2 UPP1 USP2 VAMP8 VASP VDR VEGFA VILL VIPR1 XIAP XRN1 YPEL1 ZNF219

Column: 41588_2022_1100_MOESM3_ESM.xlsx-Supplementary_Table_9-Battle_CMS_CSC
Genes (28): ASRGL1 BCL2 BEX1 BEX2 CD44 CENPF CYP2E1 EPHB3 FMNL2 FSTL1 IGFBP4 KIF26B LGR5 MPP3 PRELP PSRC1 PTHLH PTPRO SCN2B SLC1A2 SLC38A4 SLCO3A1 SOAT1 SORBS2 ST3GAL3 TACC1 TEAD2 TNFRSF19

Column: 41588_2022_1100_MOESM3_ESM.xlsx-Supplementary_Table_9-Stem
Genes (363): ACTB ACTG1 ACTR2 ADD3 ADH1C AGR2 AGR3 AKR1C3 ALDH2 ANP32B ANXA2 APEX1 APP ARPC3 ASAH1 ATP1B1 ATP5MC1 ATP5MC2 ATP6AP2 ATP8B1 B3GALT5 B3GNT7 BACE2 BEX3 BRI3BP BTF3 C12orf57 C1QBP CASP6 CCND1 CCND2 CCNI CCT2 CD24 CD63 CD74 CD9 CD99 CDH17 CDK6 CDX1 CERS6 CES2 CFTR COMMD6 COXFA4 COXFA4L3 CPNE3 CTSS CXCL3 CYB5A DBI DDX21 DMBT1 DNAJB1 DNAJC15 DSG2 DSP DSTN DUOX2 DUT ECI2 EEF1A1 EEF1B2 EHF EID1 EIF1 EIF3E EIF3F EIF3L EMP2 ENO1 EPCAM ESD ESRP1 ETHE1 ETS2 FABP5 FAM162A FAM177A1 FAM3D FBL FBP1 FERMT1 FOS FOSB FOXP1 FTL GALNT7 GAPDH GAS6 GCHFR GDF15 GFPT1 GLUL GMNN GNAQ GNPTAB GOLIM4 GOLM1 GPR15LG GPR160 GPX2 GSTO1 GSTP1 H2AZ1 HADH HIF1A HMGB1 HMGCS2 HMGN1 HMGN3 HNRNPA1 HNRNPH1 HSP90AA1 HSP90AB1 HSP90B1 HSPA1A HSPD1 HSPE1 ID2 ID3 IFITM3 IFT57 IGFBP2 IGFBP4 IMPDH2 IRF2BP2 ITGA6 ITM2B ITM2C KCNE3 KDM5B KLF5 KRTCAP3 LAPTM4A LBR LCN2 LDHA LDHB LEFTY1 LGALS2 LGALS3 LGALS4 LIMA1 LPP LRRC75A LSM5 MACROH2A1 MAOA MARCKS MARCKSL1 MECOM MFHAS1 MGST2 MGST3 MLEC MT1E MT1F MT1G MT1M MT1X MT2A MTDH MTUS1 MUC12 MUC4 MUC5B MYB NACA NET1 NFIA NFIB NFIC NFKBIZ NHP2 NOP53 NPM1 NSA2 NUCKS1 NUCLEOLIN NUPR1 NXPE1 NXPE4 OLFM4 OSTC PABPC1 PALLD PAPSS2 PCK1 PDCD4 PDIA3 PDIA6 PDK4 PDLIM1 PDZK1IP1 PEBP1 PFN1 PGK1 PGM2L1 PGRMC1 PI3 PIGR PIM3 PKM PKP2 PLA2G2A PLBD1 PLCB4 PLCE1 PLP2 POMP PON2 PPA1 PPIB PPIC PPIG PPP1R12B PPP1R14B PPP1R1B PRAC1 PRDX1 PRDX5 PRKACB PSMA7 PTMA PYCARD RAB13 RAB25 RAB32 RAC1 RACK1 RAN RARRES1 RARRES2 RBM47 REG1A RNF186 RPL10 RPL10A RPL12 RPL13 RPL13A RPL14 RPL18A RPL19 RPL21 RPL22 RPL23 RPL23A RPL24 RPL27 RPL28 RPL3 RPL30 RPL31 RPL32 RPL34 RPL35A RPL36 RPL36A RPL37 RPL39 RPL4 RPL5 RPL6 RPL7 RPL7A RPL9 RPLP0 RPLP1 RPN2 RPS10 RPS12 RPS13 RPS14 RPS15A RPS16 RPS18 RPS19 RPS2 RPS20 RPS21 RPS23 RPS24 RPS25 RPS27 RPS27A RPS3 RPS3A RPS4X RPS4Y1 RPS5 RPS6 RPS6KA3 RPS7 RPS8 RPS9 RPSA RSL1D1 RSL24D1 RTN4 S100A10 S100A11 S100A14 S100A16 SAP18 SATB2 SEC61B SELENOW SERP1 SERPINB1 SET SH3BGRL SLC12A2 SLC25A5 SLC28A2 SLC38A1 SLPI SNORC SNRPF SPCS1 SPINK1 SPINK5 SQOR SRI SRSF2 SSB SSR4 SUB1 SULT1B1 SYPL1 TC2N TCEA3 TCEAL9 TFCP2L1 TKT TMEM123 TMEM176B TMEM238 TMSB10 TNFRSF11A TOMM20 TPM3 TRABD2A TRIM2 TSPAN13 TSPAN6 TSPAN8 TSPO TST TTC3 TXN UGDH UGT2B17 UQCRC1 UQCRH YBX1 YBX3 YWHAB ZFP36L1 ZFP36L2 ZKSCAN1

Column: 41588_2022_1100_MOESM3_ESM.xlsx-Supplementary_Table_9-Stem_TA1
Genes (75): ADIRF AMD1 ARGLU1 BTG1 BTG2 C6orf62 CA1 CBX4 CDKN1C CEBPB CEBPD CITED2 CSKMT DDIT4 DNAJB1 EGR1 ELF3 ELOB FOSB GADD45B GADD45G H1-4 H2AC11 H2AC12 H2AX H2BC9 H3-3B H3C1 H4C3 H4C5 HES1 HEXIM1 HNRNPU HSP90AA1 HSPA1A HSPA1B HSPA2 ID2 ID4 IER2 IER3 IER5 IER5L JUN JUNB MAFB MED29 NRARP PCK1 PMAIP1 POLR2A POU3F1 PPP1R10 PPP1R15A RASD1 RHOB RND3 RPL13 RPL13A RPL28 RPL36 RPS18 RPS19 RPS2 RPS9 SELENBP1 SOCS1 SOCS3 SOX4 SRSF7 TCIM TMEM238 VEGFA YME1L1 ZFP36L2

Column: 41588_2022_1100_MOESM3_ESM.xlsx-Supplementary_Table_9-Stem_TA2
Genes (9): CXCR4 JCHAIN LEFTY1 NXPE1 NXPE4 PLCE1 PRAC1 RARRES2 SRGN

Column: 41588_2022_1100_MOESM3_ESM.xlsx-Supplementary_Table_9-Ent_Prog1
Genes (31): ADIRF BSG CA1 CA2 CD24 CES2 CKB ETHE1 FABP1 GPR15LG GPT HMGCS2 HSD11B2 KRT19 LGALS2 LGALS4 MT1E MT1F MT1G MT1H MT1M MT1X MT2A PHGR1 PIGR PLCE1 SELENBP1 SLC26A2 SLC4A4 SULT1B1 UGT2B17

Column: 41588_2022_1100_MOESM3_ESM.xlsx-Supplementary_Table_9-Ent_Prog2
Genes (182): ABRACL ACAA2 ACADS ACTB ADIRF AHCYL2 AKAP19 AKR1B10 AKR1C3 AMN ANPEP AOC1 APPL2 AQP8 ARL14 ARL4A ASS1 ATP1B3 BSG C11orf86 C19orf33 C1QTNF12 CA1 CA2 CA4 CAMK2N1 CD14 CD177 CD24 CDA CDHR5 CDKN1A CDKN2B CEACAM1 CEACAM7 CES2 CFDP1 CGN CHP1 CKB CLCA4 CLDN3 CLTB COL17A1 COXFA4L3 CSTB CTSA CTSZ DDAH2 DEFB1 DHRS11 DHRS9 DSC2 EFHD2 ELOB EMP1 ETHE1 ETNK1 EZR FABP1 FCGRT FLNB FTH1 FTL FUCA1 FXYD3 GGT6 GIPC1 GNA11 GPA33 GPR15LG GUCA2A H1-2 HHLA2 HLA-A HPGD HRCT1 HSD17B2 ID1 IFI27 IGSF9 ISG15 ITM2C JCHAIN JPT1 KRT19 KRT20 KRT8 LGALS2 LGALS3 LGALS4 LIMA1 MAOA MAPK3 MEP1A MGLL MGST3 MISP MS4A12 MT1E MT1G MT1H MT1M MT1X MT2A MUC12 MVP MXI1 MYH14 MYL12A MYL12B NICOL1 NR2F6 PAPSS2 PDCD4 PDE9A PDLIM1 PHGR1 PIGR PKIB PLAC8 PLCD3 PLS1 PPDPF PPP1R14D PRAP1 PRDX6 PRR13 PRR15 PRSS3 PRSS8 RHOC RHOU RIOK3 S100A10 S100A6 SCNN1B SDCBP2 SELENBP1 SELENOP SERINC2 SFN SGK1 SH3BGRL3 SIRT6 SLC17A4 SLC20A1 SLC25A5 SLC26A2 SLC26A3 SLC4A4 SLC51B SLC67A1 SLC6A8 SLC9A3 SMIM22 SMPDL3A SRI SULT1A1 SULT1A2 SULT1B1 TDP2 TJP3 TMEM37 TMEM45B TMEM54 TMIGD1 TMPRSS2 TMSB4X TP53I3 TPRN TRPM6 TSC22D1 TSPAN1 TSPAN3 TSPAN8 TST UGP2 UGT2B17 UPP1 VAMP8 ZBTB7B

Column: 41588_2022_1100_MOESM3_ESM.xlsx-Supplementary_Table_9-Enterocytes1
Genes (440): AAK1 ABCB1 ABCG1 ABCG2 ABHD17C ABRACL ACAA2 ACADS ACHE ACSL5 ACTB ACVRL1 ADM AGPAT2 AHCYL2 AKAP19 AKR1B10 ALDOB ANK3 ANKRD12 ANPEP ANXA11 ANXA2 ANXA4 AOC1 APLP2 APOBR APOL6 APPL2 AQP8 AREG ARL14 ARL4A ARL6IP5 ARPC2 ARRDC4 ASS1 ATP10B ATP1B1 ATP1B3 ATP2B1 B2M BAIAP2L1 BHLHE41 BICDL2 BIRC3 BMP2 BSG BTNL3 BTNL8 C11orf86 C19orf33 C1QTNF12 C1orf115 C1orf116 CA12 CA2 CA4 CAMK2N1 CAP1 CASP5 CCDC68 CCL20 CCL28 CD177 CD2AP CD63 CD68 CD9 CDA CDH1 CDH17 CDHR2 CDHR5 CDKN1A CDKN2B CEACAM1 CEACAM5 CEACAM6 CEACAM7 CES2 CFDP1 CGN CHP1 CKB CLCA4 CLDN23 CLDN3 CLDN4 CLRN3 CLTB COL17A1 CORO1B COXFA4L3 CSTB CTNNA1 CTNND1 CTSA CTSZ CYP3A5 DDAH2 DDX60 DDX60L DEFB1 DHRS11 DHRS3 DHRS9 DSC2 DSG2 DST DUOX2 DUOXA2 DUSP6 DYNLL1 DYRK2 ECE1 EDN1 EDN3 EFHD2 EFNA1 EGLN3 ELF3 EMP1 ENTPD8 EPAS1 EPCAM EPS8 EPS8L1 EPS8L3 EPSTI1 ERLN ERO1A ETHE1 ETNK1 EZR F2RL1 FABP1 FAM43A FBLIM1 FBXO32 FCGRT FEM1C FHL2 FLNB FOSL2 FTH1 FUCA1 FUT3 FXYD3 GADD45A GBP1 GBP2 GDPD3 GGT6 GIPC1 GNA11 GNA13 GNG12 GPA33 GPR15LG GPRC5A GRN GSN GUCA2A GUCA2B H1-2 H2AC6 HEPH HHLA2 HK2 HLA-A HLA-B HLA-E HLA-F HMCN2 HMOX1 HNF4A HPGD HSD17B2 HSPA5 HSPA8 HSPB1 IFI27 IFI35 IFI6 IFIT1 IFIT2 IFIT3 IFNGR1 IL18 IL32 IRF1 IRF7 ISG15 ISG20 ITM2B ITM2C ITPRID2 JAK1 JCHAIN JPT1 JUND JUP KCNK1 KCNK5 KLF4 KRT18 KRT19 KRT20 KRT8 LAMA1 LAMA3 LAMB3 LAMC2 LCN2 LDHA LGALS3 LGALS3BP LIMA1 LIPH LITAF LMO7 LPIN2 LRRC1 LRRC19 LSR LYPD8 MAL2 MAP1LC3B MAPK3 MARCKS MAST2 MCL1 MDK MEP1A METRNL MGAT4A MGLL MIER3 MISP MS4A12 MUC12 MUC13 MUC17 MVP MX1 MXD1 MXI1 MYH14 MYH9 MYL12A MYL12B MYLK MYO15B MYO1E MYO7B NAAA NBL1 NCOA4 NDFIP2 NDRG1 NET1 NFKBIA NHERF4 NICOL1 NOS2 NR2F6 OASL OPTN PAG1 PAPSS2 PARM1 PARP14 PDCD4 PDE9A PDGFA PDK4 PDLIM1 PDZK1IP1 PHGR1 PI3 PIGR PIM1 PKIB PLA2G2A PLAAT2 PLAAT4 PLAC8 PLAUR PLCD3 PLEC PLEKHG6 PLIN3 PLOD2 PLPP1 PLS1 PLSCR1 PMEPA1 PPARD PPDPF PPP1R14D PPP4R2 PRAP1 PRDX6 PRR13 PRR15 PRSS3 PRSS8 PSAP PTPRH PTPRR RAB11FIP1 RAB9A RAC1 RALGPS2 RAP2B RBM47 RETREG1 RFK RHOC RHOD RHOF RHOG RHOU RHPN2 RIOK3 RND3 RRAS RSAD2 RTN4 S100A10 S100A6 SAMD9 SAT1 SCIN SCNN1A SCNN1B SDC4 SDCBP2 SECTM1 SELENOP SEMA3B SEPHS2 SERINC2 SERTAD1 SFN SGK1 SH3BGRL3 SH3KBP1 SIRT6 SLC17A4 SLC1A1 SLC20A1 SLC25A5 SLC26A3 SLC3A1 SLC40A1 SLC44A4 SLC4A4 SLC51B SLC67A1 SLC6A8 SLC9A3 SLCO2A1 SMCHD1 SMIM22 SMIM31 SMIM5 SMPD1 SMPDL3A SNX9 SOWAHC SP100 SPAG9 SPATS2L SPINT1 SPTBN1 SQSTM1 SRI ST14 STOM SULT1A1 SULT1A2 SUSD6 SYNPO TAP1 TCF7L2 TDP2 TFF1 TICAM1 TIMP2 TINAG TJP1 TJP3 TM4SF1 TMBIM1 TMC5 TMCC3 TMEM176B TMEM236 TMEM37 TMEM45B TMEM54 TMIGD1 TMPRSS2 TMPRSS4 TMSB4X TNFAIP3 TNFRSF1A TNFSF10 TP53I3 TP53INP2 TPM4 TPRN TRANK1 TRIM31 TRPM6 TSC22D1 TSPAN1 TSPAN3 TSPAN8 TST TUBB4B TXNIP TYMP UACA UBC UGCG UGDH UGP2 UGT2B17 UPP1 USP2 USP53 VAMP8 VASP VSIR XAF1 XDH ZBTB7B

Column: 41588_2022_1100_MOESM3_ESM.xlsx-Supplementary_Table_9-Enterocytes2
Genes (151): AAK1 ABCB1 ABCG2 ACVRL1 AKAP19 ANKRD12 ANPEP AOC1 APPL2 AQP8 ARL14 ASS1 ATP1B3 B2M BIRC3 C11orf86 C1QTNF12 C1orf115 CA4 CAMK2N1 CCDC152 CCDC68 CD177 CDA CDHR2 CDHR5 CDKN2B CEACAM1 CEACAM7 CFDP1 CGN CLCA4 CLDN23 CLDN3 CLDN4 CLTB COL17A1 CTSA CTSZ CYP3A4 CYP3A5 DDX60 DSC2 DST DUOX2 EFHD2 EMP1 ENTPD8 EPS8 FABP1 FBXO32 FCGRT FTH1 FXYD3 GPA33 GPRC5A GUCA2A GUCA2B H1-2 HHLA2 HLA-A HLA-B HPGD HSD17B2 IFI27 ISG15 ISG20 JCHAIN KRT20 LAMA3 LIPH LMO7 LPIN2 LRRC1 LSR MDK MEP1A MIER3 MISP MS4A12 MUC12 MUC13 MXD1 MXI1 MYH14 MYL12A MYL12B NAAA NHERF4 PCK1 PDCD4 PDE9A PHGR1 PIM1 PKIB PLAAT4 PLAC8 PPP1R14D PRAP1 PRDX6 PRSS3 PRSS8 PTPRR RFK RHOC RHOF RHOU RNASE1 RSAD2 SAMD9 SCNN1B SDCBP2 SECTM1 SELENOP SERINC2 SGK1 SLC17A4 SLC26A3 SLC51B SLC6A8 SLC9A3 SMCHD1 SMIM22 SMPD1 SMPDL3A SPATS2L SPINT1 SQSTM1 ST14 SULT1A2 TCF7L2 TIMP2 TJP3 TMC5 TMCC3 TMEM37 TMIGD1 TMPRSS2 TMSB4X TNFSF10 TP53INP2 TRANK1 TRIM31 TRPM6 TSPAN1 TSPAN3 TXNIP TYMP UGP2 VAMP8 YPEL3

Column: 41588_2022_1100_MOESM3_ESM.xlsx-Supplementary_Table_9-Enterocytes3
Genes (132): A1CF ADCY5 ADRA2A AOC1 APOBR ATP1B1 BEST4 BSG C1orf21 CA2 CA4 CA7 CAMK2N1 CARD16 CDC42BPA CDHR2 CDHR5 CDK18 CEACAM1 CEACAM6 CEACAM7 CFD CFDP1 CKB CLCA4 CTSE DDAH2 DMBT1 DOCK4 DSC2 DST ECE1 FABP1 FCGRT FLNB FNIP2 FRMD1 FTH1 FXYD3 GNPTAB GOLIM4 GOLM1 GPA33 GPR15LG GRN GSN GUCA2A GUCA2B GUCY2C HEPACAM2 HES4 HLA-A HRCT1 HSD17B2 HSPB1 ID1 ID4 ISG15 ITM2C JUND KRT19 KRT20 KRT8 LGALS3 LYPD8 MAB21L4 MALT1 MDK MEIS1 MEP1A MISP MSLN MT1E MT1F MT1G MT1H MT1M MT1X MT2A MUC13 MXI1 MYH14 MYOM1 NBPF14 NBPF19 NEURL1 NHERF4 NICOL1 NOTCH2 NSD2 OTOP2 OTOP3 PCSK1N PDCD4 PDE9A PDGFA PDK1 PDLIM1 PHGR1 PPDPF PRKG2 PROX1 PRSS3 PTPRR RHOC S100A10 S100A6 SAMD9 SAMD9L SAMHD1 SCIN SDCBP2 SELENOW SGK1 SLC17A4 SLC20A1 SLC2A5 SLK SPIB SRI TDP2 TMEM176A TMEM176B TMSB10 TP53INP1 TP53INP2 TST TTC39B TXNIP UNC5C VIPR1 VSIR

Column: 41588_2022_1100_MOESM3_ESM.xlsx-Supplementary_Table_9-Imma_Gob_1
Genes (25): ANO7 ATOH1 CLCA1 ERN2 FCGBP FRYL HEPACAM2 ITLN1 KLK1 L1TD1 MLPH MUC2 MUC4 RAP1GAP RASD1 REP15 SERPINA1 SLC4A7 SPDEF SPINK4 ST6GALNAC1 SYTL2 TFF3 WNK4 XBP1

Column: 41588_2022_1100_MOESM3_ESM.xlsx-Supplementary_Table_9-Imma_Gob_2
Genes (216): ABLIM1 AGR2 AGR3 ALDH1A1 ANO7 ANXA13 AQP3 ARFGEF3 ATF3 ATOH1 ATP2A3 ATP2C2 ATP5MC2 B3GNT6 BEST2 BTG2 C12orf57 CCND2 CD63 CDC42EP5 CKAP4 CLCA1 COXFA4 CREB3L1 DLL1 DNAJA1 DNAJB1 DNAJC10 DNAJC12 DOP1B DUSP1 EEF1A1 EEF1B2 EGR1 EHF ELAPOR1 ELF3 EMP2 ERLEC1 ERN2 ESRP1 ETS2 FAM13A FAM3D FCGBP FKBP11 FMOD FOS FOSB FOXA3 FOXP1 FRYL FRZB GALNT3 GALNT5 GALNT7 GALNT8 GDF15 GFPT1 GLUL GMDS GNE GPRIN3 HEPACAM2 HERPUD1 HES6 HID1 HPCAL1 HSD11B2 HSP90AA1 HSPA1A HSPA1B ID2 IER2 IER3 IGFBP2 IL13RA1 IL1R2 ITLN1 ITPR2 JUN JUNB KLF4 KLK1 KRT18 L1TD1 LGALS4 LGALS9 LMAN1 MB MIA3 MLPH MUC2 MUC4 MYADM NACA NEDD4L NEURL1 NHERF2 NOP53 NR4A1 NUCB2 NUCKS1 NUPR1 ODC1 OSTC PDIA3 PLXDC2 PPIB PPP1R1B PRAC1 PRDX5 PRUNE2 PTMA QSOX1 RAB26 RAB27A RACK1 RAP1GAP RASD1 REG4 REP15 RETNLB RNASE1 RPL10 RPL10A RPL12 RPL13 RPL13A RPL14 RPL18A RPL19 RPL21 RPL22 RPL23A RPL24 RPL27 RPL28 RPL3 RPL30 RPL31 RPL32 RPL34 RPL35A RPL36 RPL36A RPL37 RPL39 RPL4 RPL5 RPL6 RPL7 RPL7A RPL9 RPLP0 RPLP1 RPS10 RPS12 RPS13 RPS14 RPS15A RPS16 RPS18 RPS19 RPS2 RPS20 RPS21 RPS23 RPS24 RPS25 RPS27 RPS27A RPS3 RPS3A RPS4X RPS5 RPS6 RPS7 RPS8 RPS9 RPSA S100P SCNN1A SELENOK SELENOM SERP1 SERPINA1 SH3BGRL3 SLC12A2 SLC38A2 SLC4A7 SMIM14 SNORC SPDEF SPINK1 SPINK4 SSR4 ST6GALNAC1 SYTL2 TACC1 TCEA3 TCIM TFF3 TMEM61 TMSB10 TOMM20 TPM1 TPSG1 TSPAN13 TTC3 UQCRH WFDC2 WNK4 XBP1 ZFP36L2 ZG16

Column: 41588_2022_1100_MOESM3_ESM.xlsx-Supplementary_Table_9-Goblet
Genes (224): ABHD17C ACOT7 ADM AGR2 AGR3 AMN ANKRD12 ANKRD36C ANO7 APOL6 AREG ARL14 ATOH1 ATP2A3 ATP6V1G1 B2M B3GALT5 B3GNT6 BCAS1 BEST2 CA12 CAMK2N1 CAPN9 CCDC68 CD177 CD2AP CD63 CDC42EP3 CDC42EP5 CDHR2 CDHR5 CDKN1A CEACAM5 CEACAM6 CFDP1 CKAP4 CKB CLCA1 CLDN4 CLDN8 CLTB CORO1B CREB3L1 CTNND1 CTTNBP2NL DDR1 DDX60 DHRS9 DISP2 DNAJC10 DST DUSP1 DYRK2 EGLN3 EIF2AK3 ENTPD8 EPCAM ERI3 ERLN ERN2 FAM107B FAM114A1 FAM177B FAM3D FAXDC2 FBXO32 FCGBP FER1L6 FHL2 FOXA3 FSIP2 FXYD3 GALNT3 GALNT5 GALNT7 GDPD3 GFPT1 GLUL GPA33 GPR153 GPRIN2 GSN H1-0 H1-2 HEPACAM2 HLA-A HLA-B HLA-E HLA-F HPGD HRCT1 HSPA2 ID1 ID3 IFI27 IL3RA INSR ISG15 ISG20 ITM2C JUND KAZALD1 KCNK1 KCNK6 KLF4 KLK1 KRT18 KRT20 LGALS4 LIPH LMO7 LPIN2 LSR LYPD8 MAN1A1 MAPK3 MARCKS MCF2L MGLL MIA3 MINPP1 MLLT3 MLPH MUC13 MUC2 MUC4 MXD1 MYL12A MYL12B MYO5C NAAA NEDD4L NEDD9 NEURL1 NUPR1 OPTN PADI2 PARM1 PDGFA PDLIM1 PHGR1 PLAAT4 PLAC8 PLS1 PTGER4 PTPRF QSOX1 RAB11FIP1 RAB27A RAB3B RASD1 RASEF REG4 REP15 RFLNA RHOC RIOK3 S100A6 S100P SACK1E SAMD9 SAT1 SCGB2A1 SCNN1A SCNN1B SDCBP2 SECTM1 SELENOK SELENOP SERINC2 SERPINA1 SH3BGRL3 SH3PXD2A SHROOM3 SLC16A9 SLC44A4 SLC60A1 SMIM14 SMIM22 SMIM31 SMIM5 SMPDL3A SPATS2L SPDEF SPINK4 SPTBN1 SQSTM1 ST6GALNAC1 STX19 SUSD6 SYT7 SYTL2 SYTL5 TACC1 TBX10 TC2N TCF7L2 TCIM TDP2 TFF1 TFF3 TM4SF5 TMC5 TMEM54 TNFSF10 TP53INP1 TP53INP2 TPM1 TPSG1 TRANK1 TSPAN1 TSPAN13 TSPAN3 TUBB2A TXNIP UBC UGCG VAMP8 VIPR1 WNK4 WSB1 XBP1 YPEL3 ZG16

Column: 41588_2022_1100_MOESM3_ESM.xlsx-Supplementary_Table_9-Tuft
Genes (166): ABHD2 ACTN1 ADGRG6 AFAP1L2 ALOX5 ALOX5AP ANXA1 ANXA13 ANXA4 AOC1 ARGLU1 ARHGEF11 ARHGEF38 ARID4B ATP2A3 ATRX AVIL AZGP1 B4GALNT4 BAZ2B BCAM BIK BMX CAMP CAPN12 CCDC28B CCDC88B CCNI CCSER1 CD14 CD300LF CGNL1 CHD3 CHD6 CHDH CNKSR3 CNN3 COL27A1 COL9A3 CRIP1 CSK DCLK2 DCP2 DDX5 DEFB1 DKK3 DPYSL3 EHF EID1 EIF1B ELAPOR1 ERO1B FBXO32 FES FGFR4 FKBP2 FRY FURIN FYB1 GNAI2 GNG13 GRK5 GSTP1 H1-10 H4C3 HCK HEPACAM2 HIP1R HLA-E HMCES HNRNPA2B1 HOXA3 HPGDS HTR3C HTR3E IFI27L2 IFI6 IGSF3 IL13RA1 IL17RB INPP5D IRAG2 ITPR2 JCHAIN JMY KCNQ4 KIT KLK11 KMT2C KRT18 KRT8 LIMCH1 LIPG LUC7L3 MAP7 MARCKSL1 MATK MTSS1 MYO1B NCK2 NCMAP OGDHL PAK3 PBXIP1 PCLO PCM1 PGGHG PIK3CG PLCG2 PLEKHB1 PNISR POU2F3 PPDPF PRDX4 PRNP PROX1 PRXL2A PSAP PSTPIP2 PTGS1 PTMA PTPN18 PTPN6 PTPRJ RALGPS2 RASSF6 RBM38 RGS13 RICTOR ROCK1 RTN4 RUNX1 SEC11C SELENOM SH2D6 SH2D7 SKAP2 SLCO3A1 SMTN SNORC SNX9 SOX9 SPAG9 SPIB SPTLC2 TAMALIN TAS1R3 TBC1D2B TET2 TIMP1 TLE4 TM4SF5 TMEM176A TMEM176B TMEM63A TPM1 TREH TRPM5 TUBA1A UCP2 UTRN VAV1 VPS13C WSB1 YPEL3 ZFHX3

Column: 41588_2022_1100_MOESM3_ESM.xlsx-Supplementary_Table_9-TC1
Genes (467): ABCE1 ACAT2 ACTB ACTG1 ACTN1 ACTR2 ADD3 AGO2 ALDH1B1 ANLN ANP32B ANP32E APEX1 ARGLU1 ARHGAP11A ASCL2 ASF1B ASPM ATAD2 ATAD5 ATP5MC1 ATP5MC2 ATP6AP2 ATRX AURKB BDP1 BEX3 BIRC5 BRCA1 BRCA2 BRI3BP BTF3 BUB1 BUB3 C1QBP C21orf58 CACYBP CBX3 CBX5 CCDC167 CCDC34 CCNA2 CCNB1 CCNB2 CCND1 CCND2 CCNI CCT2 CD24 CD320 CD44 CD81 CD9 CD99 CDC20 CDCA7 CDCA8 CDK1 CDK6 CDKN3 CDT1 CEBPZ CENPE CENPF CENPH CENPK CENPM CENPU CENPW CEP55 CEP78 CERS6 CHD4 CIP2A CKAP2 CKAP4 CKAP5 CKS1B CKS2 CLSPN CMSS1 CNN3 COMMD6 COTL1 COXFA4 CPAP CRTAP CRYBG1 CTBP2 CTNNAL1 CXCL3 CYB5A DBF4 DBI DDX18 DDX21 DDX39A DEK DIAPH1 DIAPH3 DKC1 DLGAP5 DNMT1 DPEP1 DSP DSTN DTYMK DUT DYNC2I2 DYNLL1 ECT2 EEF1A1 EEF1B2 EHF EIF2AK2 EIF2S2 EIF2S3 EIF3E EIF3F EIF3L EMP2 ENAH ENC1 ENO1 EPHB2 EPHB3 EREG ESD ETS2 EZH2 FABP5 FAM111B FANCI FBL FDFT1 FDPS FERMT1 FN1 FOXM1 FTL GADD45GIP1 GAPDH GCHFR GDF15 GGCT GGH GINS2 GMNN GOLIM4 GPX2 GSTO1 GSTP1 GTF3A GTSE1 H1-5 H2AX H2AZ1 H2AZ2 H4C3 HACD3 HADH HELLS HES6 HMGA1 HMGB1 HMGB2 HMGB3 HMGCS1 HMGN1 HMGN3 HMMR HNRNPA1 HNRNPA2B1 HNRNPDL HNRNPH1 HNRNPU HSP90AA1 HSP90AB1 HSP90B1 HSPA5 HSPA8 HSPD1 HSPE1 HSPH1 IFITM3 IGF2BP1 IGFBP2 IMPDH2 INSIG1 IRF2BP2 ITGA6 KIF11 KIF20B KIF4A KNOP1 KPNA2 KRTCAP3 LAMP1 LAPTM4B LBR LCN15 LCN2 LDHA LDHB LEFTY1 LIG1 LIMS1 LMAN1 LMNB1 LRRC75A LSM5 LYAR LYZ MACC1 MACROH2A1 MAD2L1 MAT2A MCM2 MCM3 MCM4 MCM5 MCM6 MCM7 MCM8 MDN1 MET METAP2 MGST2 MIS18BP1 MKI67 MLEC MRE11 MRPL18 MSH6 MTDH MTHFD2 MTIF3 MYB MYBL2 MYC NACA NAP1L1 NAP1L4 NASP NCAPD2 NCAPG NCAPG2 NDUFAF2 NFE2L3 NHP2 NOC3L NOP58 NOTCH1 NPM1 NSA2 NSD2 NUCKS1 NUCLEOLIN NUDT1 NUSAP1 ODC1 OLFM4 ORC6 OSTC PABPC1 PAFAH1B3 PARP1 PAXX PBK PCCA PCM1 PCNA PDIA3 PDIA4 PDIA6 PEBP1 PERP PFN1 PGK1 PGRMC1 PHGDH PHLDA2 PKM PKP2 PLCB4 PLK1 PLP2 PNN POLQ POLR1G POMP PPA1 PPIB PPIF PPIG PPP1R14B PPP1R1B PRDX1 PRDX4 PRDX5 PRKDC PRPF38B PRRC2B PRSS56 PSIP1 PSMA7 PTMA PTMS PTTG1 PUM3 PUS7L QPRT RACK1 RAD21 RAD51AP1 RAN RANBP1 RANBP2 RARRES2 RBM28 RCN1 REG1A REXO2 RFC1 RIF1 RMI2 RNF43 RPA3 RPIA RPL10 RPL10A RPL12 RPL13 RPL13A RPL14 RPL18A RPL19 RPL21 RPL22 RPL22L1 RPL23 RPL23A RPL24 RPL27 RPL28 RPL3 RPL30 RPL31 RPL32 RPL34 RPL35A RPL36 RPL36A RPL37 RPL39 RPL4 RPL5 RPL6 RPL7 RPL7A RPL9 RPLP0 RPLP1 RPN2 RPS10 RPS12 RPS13 RPS14 RPS15A RPS16 RPS18 RPS19 RPS2 RPS20 RPS21 RPS23 RPS24 RPS25 RPS27 RPS27A RPS3 RPS3A RPS4X RPS5 RPS6 RPS7 RPS8 RPS9 RPSA RRM1 RSL1D1 RSL24D1 S100A11 SAP18 SAPCD2 SCD SCML1 SEC61B SET SGO2 SKA2 SLBP SLC12A2 SLC25A5 SLC38A1 SMARCC1 SMC1A SMC2 SMC3 SMC4 SMS SNRNP25 SNRPD1 SNRPF SOX9 SRM SRSF2 SRSF7 SSB SSR3 STRBP SUB1 SUPT16H SYAP1 SYNE2 SYPL1 TACC3 TCOF1 TGFBI TK1 TKT TMEM123 TMEM97 TMPO TMSB10 TOMM20 TOP2A TPM3 TPM4 TPR TPX2 TRIM2 TRMT112 TSPAN6 TTC3 TTF2 TUBA1B TUBB TUBB4B TXN TYMS UBA2 UBE2C UBE2S UBE2T UQCRH USP1 VIL1 VMP1 WDR43 XRCC2 YBX1 YBX3 YWHAB YWHAH ZNF703 ZWINT

Column: 41588_2022_1100_MOESM3_ESM.xlsx-Supplementary_Table_9-TC2
Genes (15): CD74 CENPF CXCL8 CXCR4 HLA-DRA LYZ MKI67 PTPRC RGS1 RNF43 S100A4 SRGN TNFAIP3 TSC22D3 VIM

Column: 41588_2022_1100_MOESM3_ESM.xlsx-Supplementary_Table_9-TC3
Genes (83): ABHD2 ASCL2 ATRX CCL20 CD81 COMMD6 DPEP1 EEF1A1 ENC1 ENO1 FOXQ1 GSTP1 HSP90AA1 HSP90AB1 HSPA1B HSPD1 HSPH1 IFITM3 JCHAIN LCN15 LCN2 LYZ MACC1 MMP7 NACA NAP1L1 NPM1 PERP PHLDA1 PKM PMEPA1 PTMS RACK1 RNF43 RPL10A RPL12 RPL13 RPL14 RPL19 RPL21 RPL23 RPL24 RPL28 RPL3 RPL30 RPL31 RPL32 RPL35A RPL36 RPL37 RPL4 RPL6 RPL7 RPL7A RPS12 RPS15A RPS16 RPS18 RPS19 RPS2 RPS20 RPS21 RPS23 RPS27 RPS27A RPS3 RPS4X RPS5 RPS7 RPS8 S100A11 S100A4 SCD SET SLC7A11 SOX9 SRGN TESC TGFBI TIMP1 TUBA1A VIM ZKSCAN1

Column: 41588_2022_1100_MOESM3_ESM.xlsx-Supplementary_Table_9-TC4
Genes (541): ABHD2 ABRACL ACSL5 ACTB ACTG1 ACTN1 ACTR2 ACTR3 ADD3 ADGRG1 ADIRF AGO2 AHNAK2 ANAPC16 ANKRD10 ANP32B ANXA1 ANXA11 ANXA2 ANXA3 ANXA4 ANXA5 APEX1 APP AQP5 AREG ARMCX3 ARPC2 ARPC3 ASCL2 ASS1 ATF3 ATP1B1 ATP5MC1 ATP5MC2 ATP6AP2 ATP6V1F ATP6V1G1 ATP9A ATRX AZGP1 B4GALT5 BACE2 BAIAP2L1 BHLHE40 BMP4 BMP7 BTF3 BZW1 C1QBP C4BPB CACYBP CAMLG CAP1 CAPG CBX3 CCDC6 CCDC85B CCL20 CCND1 CCNI CCT2 CD24 CD44 CD47 CD55 CD63 CD81 CD9 CD99 CDH1 CDH17 CDK6 CDKN2A CEACAM6 CEBPB CEBPD CEMIP CERS6 CLDN1 CLDN2 CLDN4 CLIC3 CMTM6 CNN2 CNN3 COL17A1 COL6A1 COMMD6 COXFA4 COXFA4L2 CPNE3 CSTB CTBP2 CTNNA1 CTSE CTSH CXCL1 CXCL16 CXCL2 CXCL3 CXCL8 CXXC5 CYB5A CYB5B DBI DCBLD2 DDIT4 DDR1 DDX18 DDX21 DEK DIAPH1 DKC1 DMBT1 DNAJA1 DNAJB1 DNAJC15 DNTTIP1 DPEP1 DPYSL2 DSG2 DSP DSTN DUOX2 DUOXA2 DUSP4 DYNLL1 ECM1 EDN1 EEF1A1 EEF1B2 EFNA1 EFNB2 EGR3 EIF1 EIF2AK2 EIF2S2 EIF2S3 EIF3E EIF3F EIF3L ELF1 ELOB EMP1 ENAH ENC1 ENO1 EPB41L1 EPB41L2 EPCAM EPHA2 EPS8 EREG ERO1A ESD ETS2 EZR F3 FAT1 FBL FDFT1 FDPS FERMT1 FGFBP1 FHL2 FIBCD1 FKBP9 FLNA FN1 FNDC3B FOXO3 FOXQ1 FTH1 FTL FXYD5 GADD45GIP1 GALNT6 GAPDH GDF15 GFPT1 GGCT GGH GPR160 GPRC5A GPX2 GRINA GSTO1 GSTP1 GTF3A H3-3B HACD3 HBEGF HEPH HLA-A HLA-E HMGA1 HMGB1 HMGCS1 HMGN1 HSP90AA1 HSP90AB1 HSP90B1 HSPA1B HSPA5 HSPA6 HSPA8 HSPB1 HSPD1 HSPE1 HSPH1 ICA1 IER3 IFI6 IFITM3 IGFBP2 IGFBP3 IMPDH2 INSIG1 IRF2BP2 IRS2 ITGA2 ITGA6 ITGB1 JPT1 JUP KCNK1 KLF5 KLK10 KLK6 KRAS KRT17 KRT18 KRT19 KRT23 KRT6B KRT8 KRT80 KRTCAP3 LAMA3 LAMB3 LAMC2 LAMP1 LAPTM4A LAPTM4B LCN15 LCN2 LDHA LDHB LGMN LIMS1 LMAN1 LMNA LMO7 LRRC75A LSM5 LYZ MACC1 MACROH2A1 MAL2 MAP1LC3B MARCKSL1 MDK MET METTL9 MGAT5 MGST2 MGST3 MIMS2 MLEC MMP7 MRPL18 MSLN MSMO1 MTDH MTIF3 MTPN MUC13 MYC MYCBP2 MYL12A MYL12B MYO6 NACA NAMPT NAP1L1 NCOA7 NDFIP2 NDRG1 NDUFAF2 NEBL NEU1 NFE2L3 NHP2 NKD1 NOP58 NPM1 NPTX2 NSA2 NUCKS1 NUCLEOLIN OCIAD2 ODC1 OLFM4 OSTC P4HA1 PABPC1 PAM PCCA PDIA3 PDIA4 PDIA6 PDZK1IP1 PEBP1 PERP PFN1 PGK1 PGRMC1 PHLDA1 PHLDA2 PI3 PITX1 PKM PLAAT3 PLCB4 PLP2 PLPP2 PMAIP1 PMEPA1 PNRC1 POLR1H POMP PON2 PPA1 PPIB PPIG PPP1R14B PPP1R2 PRDX1 PRDX4 PRDX5 PRELID3B PRKDC PROX1 PRSS22 PSAP PSMA7 PSMB9 PTMA PTMS PTPN12 PYCARD QPRT RAB11FIP1 RAB25 RAC1 RACK1 RAD21 RAMP1 RAN RANBP1 RANBP2 RCN1 REG4 REXO2 RHOB RND3 RNF43 RPL10 RPL10A RPL12 RPL13 RPL13A RPL14 RPL18A RPL19 RPL21 RPL22 RPL22L1 RPL23 RPL23A RPL24 RPL27 RPL28 RPL3 RPL30 RPL31 RPL32 RPL34 RPL35A RPL36 RPL36A RPL37 RPL39 RPL4 RPL5 RPL6 RPL7 RPL7A RPL9 RPLP0 RPLP1 RPN2 RPS10 RPS12 RPS13 RPS14 RPS15A RPS16 RPS18 RPS19 RPS2 RPS20 RPS21 RPS23 RPS24 RPS25 RPS27 RPS27A RPS3 RPS3A RPS4X RPS5 RPS6 RPS7 RPS8 RPS9 RPSA RSL1D1 RSL24D1 RTN4 S100A10 S100A11 S100A13 S100A14 S100A16 S100A4 S100A6 S100A9 S100P SAA1 SAP18 SAT1 SCD SDC4 SDCBP SEC61B SERP1 SERPINB1 SERPINB5 SESTD1 SET SLC12A2 SLC25A5 SLC2A1 SLC38A1 SLC40A1 SLC7A11 SLPI SMARCC1 SMS SNRPD1 SNRPF SNX3 SNX9 SOD3 SORL1 SOX4 SOX9 SPCS1 SPCS2 SPRY2 SPTAN1 SPTBN1 SQLE SQSTM1 SSB SSR3 SSR4 SUB1 SULF2 SYAP1 SYPL1 TACSTD2 TCEA1 TESC TFF1 TFF2 TGFBI TGFBR2 TGM2 TIMP1 TIMP3 TINAGL1 TKT TM4SF1 TMBIM1 TMEM106B TMEM123 TMEM176B TMEM181 TMEM45B TMPRSS4 TMSB10 TMSB4X TNFAIP2 TNFRSF12A TOB1 TOMM20 TPM3 TPM4 TRAM1 TRIB1 TRIB3 TRIM2 TRIM29 TRMT112 TSC22D1 TSPAN6 TSPAN8 TSPO TTC3 TUBB TXN UBC UBE2H UQCRH VEGFA VIL1 VSNL1 WDR43 YBX1 YBX3 YWHAB ZBTB20 ZC3H13 ZFP36L1 ZKSCAN1 ZNF292 ZNF703 ZYX
